Paper: PMC4385921
Source: Rummagene, which extracts columns of genes from supplementary tables. Genes are given as human symbols even where the study used another organism, and not in the table's order.

Column: cddis201543x3.xls-TIA1_2_vs_GFP-ProbeID
Caption: Click here for additional data file
Genes (69): ACBD7, ACTA1, APC2, ARHGAP4, ASGR1, ATP6V1G2, BGLAP, BMP2, C1S, C1orf21, CCL2, CGA, CRABP1, CREBRF, CTAG1A, CYP2C18, DHDH, DUSP1, EXD3, FRG2, GDAP1L1, GSTP1, HBP1, HHIP, IFITM10, IGFALS, IL22RA2, IVD, KRTAP19-1, LMO1, LTC4S, MASP2, MYH3, NECTIN3, PAGE2, PIANP, PRRT2, RAB26, RAB6B, RASA4, RFPL4A, RHCE, RNF112, SACK1E, SBSN, SELENOP, SH2D3C, SLC2A11, SLC44A1, SLC9A4, SLIT3, SPACA6, SPTB, SYNGR3, TK2, TLCD3B, TMEM38A, TNXB, TRIM7, TXNIP, UBE2QL1, VAMP1, ZFTRAF1, ZNF608, ZNF671, ZNF738, ZNF880, ZNF98, ZSCAN10

Column: cddis201543x3.xls-TIA1_2_vs_HuR-ProbeID
Caption: Click here for additional data file
Genes (146): ABTB1, ACSS1, ADAMTS10, AKR1C3, APC2, APOE, ARHGAP4, ARHGAP45, B3GNT8, BAX, BDKRB2, BMP2, BTG3, C1S, C2CD2, CARMIL2, CCL2, CCNB1, CHGA, CNN1, COL2A1, COL5A2, CRABP1, CRMP1, CTAG1A, CYP2C18, DDB2, DECR1, DHDH, DHRS2, DNAH17, DNAH2, DPYSL4, DRD2, EEF1A2, F2R, FAM43B, FAXDC2, FBLN1, FOXA2, FRG2, FSCN1, GABRB3, GADD45B, GATD1, GDAP1L1, GGTLC1, GPR162, HBA2, HOXA6, HSPB1, IFITM1, IFITM10, IGFALS, IGFBP6, IL22RA2, ING3, IRX4, ITGA8, IVD, KANK3, KCNJ12, KCNJ18, KLK1, KRTAP19-1, KRTAP20-2, KRTAP21-2, L3MBTL1, LCP1, LKAAEAR1, LOC728392, LRRC26, LTC4S, LY6G6D, MAGEH1, MAP7D2, MFAP2, MMP24, MOSPD3, MYBPHL, MYD88, NEFH, NFASC, NKX6-2, NOTCH3, NR2F1, NRIP1, NUP98, NUTM2F, PAGE2, PAGE2B, PBX1, PCDH20, PGF, PIANP, PIDD1, PIP4K2B, PPIL2, PRRT2, PTPRE, RASA4, RASGRP2, RASL10A, RASSF2, RBFOX3, RFPL4A, RHCE, RNF112, RRM2, RTN4RL1, SBSN, SCARA5, SERPINF1, SLC2A11, SNAI1, SNAP25, SPACA6, SPARC, SPINK8, SPTB, SRCIN1, STK32C, STMN3, SYNGR3, TAF15, TCAP, TCERG1L, TCIRG1, TLCD3B, TMBIM1, TMEM145, TNNC2, TNNT1, TNXB, TP53INP1, VAMP1, VGF, WNT6, YPEL3, ZFTRAF1, ZNF22, ZNF257, ZNF671, ZNF730, ZNF93, ZSCAN10

Column: cddis201543x3.xls-TIA1_-2_vs_HuR-ProbeID
Caption: Click here for additional data file
Genes (107): ACTA2, ACTR3B, ACVR1C, AMFR, ANKRD16, BCAT1, C16orf95, CALCA, CCND1, CEBPE, CHSY3, CINP, COL4A5, COLGALT2, CYP2J2, DESI1, DHRS4, DHRS4L2, DOK3, DYNLT2B, E2F5, EEF2KMT, EIF4E, ETNK1, FAH, FAM86B2, FAR2, FGFBP3, FLVCR1, GAA, GALC, GCSH, GHR, GJA1, GK, GK3, GLMN, GLS, GPM6A, GSTZ1, HNMT, HOMEZ, HSD17B4, HSD17B7, HTRA1, IMMP2L, ITGB1BP2, KRCC1, KYAT3, LNX1, LRRFIP1, LUC7L, MBLAC2, MDP1, ME1, MLLT11, MOCOS, MYO5C, NIT2, NLN, NMRK1, NSMCE1, NT5M, NUDT18, OSGEP, OVOL2, OXCT1, PABPC4L, PCK2, PCYOX1L, PECR, PIR, PLA2G4A, PPIAL4A, PTPRZ1, RAB32, RAP1GDS1, RERG, RIDA, RIN3, RNMT, RPGRIP1, RPL39L, RUFY2, SDHAF4, SEPTIN8, SFXN4, SGPP2, SLC27A2, SLC38A10, SLC7A11, SLCO4C1, SNRPA1, SOX3, SPMIP7, STAU2, STMN1, TANGO6, TCTN1, TIGD1, TMEM158, TTF2, UBQLN2, UNKL, WIF1, XKR6, ZNF497

Column: cddis201543x3.xls-TIAR_2_vs_GFP-ProbeID
Caption: Click here for additional data file
Genes (44): ACBD7, ACTA1, ANKRD29, ANXA1, APC2, ARHGAP4, CCL2, CGA, CRABP1, CREBRF, CSAG2, CYP2C18, DHDH, EXOC7, FAXDC2, FBLL1, GDAP1L1, GSTP1, IL17C, IVD, LSAMP, LUM, MAGEA12, MAGEA2B, MAGEA6, MAGEH1, MASP2, NHS, PCDH20, PTGFR, RAB26, RHCE, RNF112, SAMD12, SBSN, SELENOP, SLC9A4, TENM1, TIAL1, TLCD3B, TMEM38A, TSPO, ZNF608, ZNF738

Column: cddis201543x3.xls-TIAR_2_vs_HuR-ProbeID
Caption: Click here for additional data file
Genes (115): ABTB1, ADAMTS10, APOE, BDKRB2, CALB1, CARMIL2, CCDC54, CCL2, CD68, CGA, CHGA, CHRM3, CKLF, COL5A2, CRABP1, CRABP2, CSAG1, CSAG2, CST3, CYP19A1, CYP2C18, DDB2, DDX19B, DECR1, DHDH, DHRS2, DNAH17, DOK4, E2F1, ECHDC2, EDA2R, EEF1A2, ERBB3, EXD1, EXOC7, F2R, FASLG, FAXDC2, FBLL1, FBLN1, FOXA2, GABRE, GADD45B, GDAP1L1, H1-0, HACD4, HBA2, IFI30, IGFALS, IRX4, ITGA8, JUP, KCNJ12, KLK1, L3MBTL1, LAMB2, LCP1, LGALS1, LKAAEAR1, MAGEA12, MAGEA2B, MAGEA6, MAGEH1, MAP7D2, MC1R, MFAP2, MMP24, MT1F, MYD88, NDRG4, NEFH, NEUROD2, NFASC, NUP98, PAPPA, PCDH20, PIDD1, PIM1, PLA2G4C, PLIN4, PTGFR, PTPRE, QPRT, RAB17, RASGRP2, RFPL4A, RHCE, RNF112, RSPO4, SBSN, SFN, SH3BGR, SLC15A1, SMOC1, SNAP25, SPINT1, SSH2, TCIRG1, TENM1, TIAL1, TLCD3B, TMBIM1, TMEM145, TMEM151A, TNNT1, TNXB, TSPO, TUBB3, VAV3, WNT6, WWOX, WWP2, ZNF22, ZNF730, ZNF93

Column: cddis201543x3.xls-TIAR_-2_vs_HuR-ProbeID
Caption: Click here for additional data file
Genes (56): ACTA2, AGPAT5, ANKRD10, APOM, ARMCX2, ATXN10, B3GAT2, BEND6, BIVM, CCND1, CD109, COLGALT2, DYNLT2B, E2F5, EIF2B5, EIF2D, EIF4E, ELOVL6, ERVMER34-1, GALC, GHR, GJA1, GLMN, GLS, GNAI1, GPR137C, GPR180, H2AC17, H4C11, H4C12, HLA-DOA, HMGN5, HNRNPDL, ITGB1BP2, KCTD12, MYC, NEFL, NT5M, OXCT1, P4HTM, PDSS2, PTPRZ1, RAP1GDS1, RNMT, RUFY2, SDHAF4, SEPTIN8, SPACA9, SPMIP7, STK32C, STMN1, TIA1, TMEM31, TRIM9, XKR6, ZSWIM5

Column: cddis201543x3.xls-TIAR_2_vs_TIA1-ProbeID
Caption: Click here for additional data file
Genes (26): CEBPE, CHRM3, CSAG1, CSAG2, ECHDC2, GK, HACD4, HNMT, KCNK2, KDF1, LNX1, LRRFIP1, MAGEA12, MAGEA2B, MAGEA6, MT1F, OVOL2, PABPC4L, PTGR1, RAB17, RSPO4, SOX3, TENM1, TIAL1, TMSB15B, TSPO

Column: cddis201543x3.xls-TIAR_-2_vs_TIA1-ProbeID
Caption: Click here for additional data file
Genes (47): ANKRD10, ARGLU1, ARMCX2, ATP6V1G2, BHLHE23, BIVM, BMP2, CACNA1H, CD109, COL2A1, EMILIN2, ERVMER34-1, FAM43B, FBXL3, GNAI1, H2AC17, H4C11, H4C12, HLA-DOA, HSPA13, IFITM1, KCNQ2, KCTD12, KLF12, KRTAP19-1, KRTAP20-2, LMO1, LY6G6D, MAP7D2, MYCBP2, NDFIP2, NRIP1, OBI1, PPIL2, RBM11, RPA1, RPRD1A, SLC35B4, SPARC, SPRY2, STK32C, TMEM237, TPD52, VAMP1, ZNF2, ZNF257, ZNF789

Column: cddis201543x3.xls-HuR_2_vs_GFP-ProbeID
Caption: Click here for additional data file
Genes (45): ACBD7, ACVR1C, ARMCX2, CCDC112, CCND1, CGA, CHSY3, DDIT4L, DUSP1, EGR1, EIF2B5, ERBB4, GHR, GJA1, GLS, GSTP1, HYLS1, IFI44L, IRAK2, KTI12, LNX1, LSAMP, LUM, PTCHD1, PTPRZ1, RNMT, RTN1, SAMD12, SELENOP, SEMA6A, SEPTIN8, SLC44A1, SLC9A4, SOX3, SPOCK1, TAC1, TMEM267, TMSB4X, UBE2QL1, VEGFC, XKR6, ZMYM6, ZNF300, ZNF738, ZSCAN2
